Paper: PMC6906523
Gene lists read by software from the paper's tables and supplementary files (Rummagene). Names were converted to human gene symbols, whatever the organism studied; row order is not kept.

Column: v2.xml-Table_2-Gene
Genes (6): TTN, TMEM43, DSP, TNNI3, PKP2, MYBPC3
